Paper: PMC8748838
Gene lists read by software from the paper's tables and supplementary files (Rummagene). Names were converted to human gene symbols, whatever the organism studied; row order is not kept.

Column: 41398_2021_Article_1771.nxml--Gene_symbol
Caption: associated at gene level with a given disorder, we found that the expression of CTNNB**1**  MetaXcan prediction of gene expression effects on the studied disorders for brain tissues and whole bloodATF6BWhole bloodARNTLCACNA1CSCZCACNA1DCTNNB1CaudatePutamenSpinal cordCYP2D6DNM1ASDCD-MAMDFLOT1FZD3GCH1GNB2GRIN2AHTR6ITPR3MAPK3MAPK10CortexNucleus accumbensPPP1CBPPP2R3CPRMT5
Genes (20): ARSD ATF6B BMAL1 CACNA1C CACNA1D CTNNB1 CYP2D6 DNM1 FLOT1 FZD3 GCH1 GNB2 GRIN2A HTR6 ITPR3 MAPK10 MAPK3 PPP1CB PPP2R3C PRMT5

Column: 41398_2021_1771_MOESM1_ESM.xlsx-Table_S1-Supplementary_Table_S1_Complete_list_of_genes_included_in_the_gene_sets_used_in_the_study
Caption: genes belonging to the final GO categories plus the selected KEGG pathways (Supplementary Table **S1**)  Supplementary tables S1 to S18
Genes (393): AADAT AANAT ABAT ABL1 ACAT1 ACAT2 ACMSD ADCY5 ADCY6 ADH1A ADH1B ADH1C ADH4 ADH5 ADH6 ADH7 AFMID AGTR2 AKT1 AKT2 AKT3 ALDH1A3 ALDH1B1 ALDH2 ALDH3A1 ALDH3A2 ALDH3B1 ALDH3B2 ALDH7A1 ALDH9A1 ALOX12 ALOX12B ALOX15 ALOX15B ALOX5 AOC1 AOC2 AOC3 AOX1 APP ARAF ARRB2 ASMT ATF2 ATF4 ATF6B ATP1A3 ATP7A BMAL1 BRAF BTBD9 CACNA1A CACNA1B CACNA1C CACNA1D CACNA1F CACNA1S CALM1 CALM2 CALM3 CALML3 CALML4 CALML5 CALML6 CALY CAMK2A CAMK2B CAMK2D CAMK2G CASP3 CAT CAV2 CDK5 CELSR3 CHRM5 CHRNA3 CHRNA4 CHRNA6 CHRNB2 CLIC6 CLOCK CNR1 CNTNAP4 COMT CREB1 CREB3 CREB3L1 CREB3L2 CREB3L3 CREB3L4 CREB5 CRH CRHBP CSNK1E CTNNB1 CXCL12 CYP1A1 CYP1A2 CYP1B1 CYP2C18 CYP2C19 CYP2C8 CYP2C9 CYP2D6 CYP2J2 CYP4X1 DAO DBH DCT DDC DKK1 DLG4 DMRTA2 DNAJC14 DNM1 DNM2 DRD1 DRD2 DRD3 DRD4 DRD5 DTNBP1 DUSP1 ECHS1 EHHADH EN1 FAH FAHD1 FCER1G FGF8 FLNA FLOT1 FOS FOXA1 FOXA2 FZD1 FZD3 GABBR1 GABRB1 GABRB2 GABRB3 GCDH GCH1 GDNF GNA11 GNA12 GNA13 GNA14 GNA15 GNAI1 GNAI2 GNAI3 GNAL GNAO1 GNAQ GNAS GNB1 GNB2 GNB3 GNB4 GNB5 GNG10 GNG11 GNG12 GNG13 GNG2 GNG3 GNG4 GNG5 GNG7 GNG8 GNGT1 GNGT2 GOT1 GOT2 GPM6B GPR156 GPR21 GPR35 GPR37 GPR50 GPR52 GPR83 GRIA1 GRIA2 GRIA3 GRIA4 GRIN2A GRIN2B GSK3A GSK3B GSTZ1 HAAO HADH HADHA HCN3 HDAC2 HGD HIF1A HPD HPRT1 HRAS HRH3 HTR1A HTR1B HTR1D HTR1E HTR1F HTR2A HTR2B HTR2C HTR3A HTR3B HTR3C HTR3D HTR3E HTR4 HTR5A HTR6 HTR7 ID1 IDO1 IDO2 IL4I1 INMT ITPR1 ITPR2 ITPR3 JMJD7-PLA2G4B KCNA2 KCND2 KCNJ3 KCNJ5 KCNJ6 KCNJ9 KCNN2 KCNQ4 KIF5A KIF5B KIF5C KLF16 KMO KRAS KYAT1 KYAT3 KYNU LILRB1 LMX1A LMX1B LRP6 LRRK2 MAOA MAOB MAP2K1 MAPK1 MAPK10 MAPK11 MAPK12 MAPK13 MAPK14 MAPK3 MAPK8 MAPK9 MIF NHERF1 NOS1 NPR1 NPY2R NR4A2 NRAS NSG1 NSG2 OGDH OGDHL OPRK1 OPRM1 OR10H1 OR10H2 OR10H3 OR10H4 OR10H5 OR10J5 OR11H4 OR11H7 OR5T2 OR5T3 OR6T1 OTX2 P2RX1 PALM PARK7 PCP4 PDE1B PHOX2A PHOX2B PINK1 PITX3 PLA2G4A PLA2G4B PLA2G4C PLA2G4D PLA2G4E PLA2G4F PLCB1 PLCB2 PLCB3 PLCB4 PNKD PNMT PPP1CA PPP1CB PPP1CC PPP1R1B PPP2CA PPP2CB PPP2R1A PPP2R1B PPP2R2A PPP2R2B PPP2R2C PPP2R2D PPP2R3A PPP2R3B PPP2R3C PPP2R5A PPP2R5B PPP2R5C PPP2R5D PPP2R5E PPP3CA PPP3CB PPP3CC PRKACA PRKACB PRKACG PRKCA PRKCB PRKCG PRKN PRMT5 PTGS1 PTGS2 PTPN11 RAB3B RAC1 RAF1 RAPGEF3 RASD2 RGS8 RGS9 RNF180 RSPO2 RYK SCN1A SFRP1 SFRP2 SHH SIN3A SLC18A1 SLC18A2 SLC22A1 SLC22A2 SLC22A3 SLC6A2 SLC6A3 SLC6A4 SNCA SNCAIP SNCB SNCG SRD5A1 SYK TACR3 TAT TDO2 TGFB2 TH TIAM1 TOR1A TPH1 TPH2 TPO TRPC1 TYR TYRP1 VANGL2 VEGFA VEGFD WNT1 WNT2 WNT3A WNT5A ZACN

Column: 41398_2021_1771_MOESM1_ESM.xlsx-Table_S3_-_Gene_based-Supplementary_Table_S3_Adjusted_p-values_of_the_MAGMA_gene-based_association_analysis_on_every_phenotype_under_study; 41398_2021_1771_MOESM1_ESM.xlsx-Table_S4-Amygdala-Supplementary_Table_S4_MetaXcan_prediction_of_gene_expression_effects_on_the_studied_disorders_for_amygdala; 41398_2021_1771_MOESM1_ESM.xlsx-Table_S5_-_Cingulate_cortex-Supplementary_Table_S5_MetaXcan_prediction_of_gene_expression_effects_on_the_studied_disorders_for_cingulate_cortex; 41398_2021_1771_MOESM1_ESM.xlsx-Table_S6_-_Caudate-Supplementary_Table_S6_MetaXcan_prediction_of_gene_expression_effects_on_the_studied_disorders_for_caudate; 41398_2021_1771_MOESM1_ESM.xlsx-Table_S7_-_Cerebellar_hemispher-Supplementary_Table_S7_MetaXcan_prediction_of_gene_expression_effects_on_the_studied_disorders_for_cerebellar_hemisphere; and 10 more
Caption: genes belonging to the final GO categories plus the selected KEGG pathways (Supplementary Table **S1**)  Supplementary tables S1 to S18
Genes (378): AADAT AANAT ABAT ABL1 ACAT1 ACAT2 ACMSD ADCY5 ADCY6 ADH1A ADH1B ADH1C ADH4 ADH5 ADH6 ADH7 AFMID AKT1 AKT2 AKT3 ALDH1A3 ALDH1B1 ALDH2 ALDH3A1 ALDH3A2 ALDH3B1 ALDH3B2 ALDH7A1 ALDH9A1 ALOX12 ALOX12B ALOX15 ALOX15B ALOX5 AOC1 AOC2 AOC3 AOX1 APP ARRB2 ATF2 ATF4 ATF6B ATP1A3 BMAL1 BRAF BTBD9 CACNA1A CACNA1B CACNA1C CACNA1D CACNA1S CALM1 CALM2 CALM3 CALML3 CALML4 CALML5 CALML6 CALY CAMK2A CAMK2B CAMK2D CAMK2G CASP3 CAT CAV2 CDK5 CELSR3 CHRM5 CHRNA3 CHRNA4 CHRNA6 CHRNB2 CLIC6 CLOCK CNR1 CNTNAP4 COMT CREB1 CREB3 CREB3L1 CREB3L2 CREB3L3 CREB3L4 CREB5 CRH CRHBP CSNK1E CTNNB1 CXCL12 CYP1A1 CYP1A2 CYP1B1 CYP2C18 CYP2C19 CYP2C8 CYP2C9 CYP2D6 CYP2J2 CYP4X1 DAO DBH DCT DDC DKK1 DLG4 DMRTA2 DNAJC14 DNM1 DNM2 DRD1 DRD2 DRD3 DRD4 DRD5 DTNBP1 DUSP1 ECHS1 EHHADH EN1 FAH FAHD1 FCER1G FGF8 FLOT1 FOS FOXA1 FOXA2 FZD1 FZD3 GABBR1 GABRB1 GABRB2 GABRB3 GCDH GCH1 GDNF GNA11 GNA12 GNA13 GNA14 GNA15 GNAI1 GNAI2 GNAI3 GNAL GNAO1 GNAQ GNAS GNB1 GNB2 GNB3 GNB4 GNB5 GNG10 GNG11 GNG12 GNG13 GNG2 GNG3 GNG4 GNG5 GNG7 GNG8 GNGT1 GNGT2 GOT1 GOT2 GPR156 GPR21 GPR35 GPR37 GPR52 GPR83 GRIA1 GRIA2 GRIA4 GRIN2A GRIN2B GSK3A GSK3B GSTZ1 HAAO HADH HADHA HCN3 HDAC2 HGD HIF1A HPD HRAS HRH3 HTR1A HTR1B HTR1D HTR1E HTR1F HTR2A HTR2B HTR3A HTR3B HTR3C HTR3D HTR3E HTR4 HTR5A HTR6 HTR7 ID1 IDO1 IDO2 IL4I1 INMT ITPR1 ITPR2 ITPR3 JMJD7-PLA2G4B KCNA2 KCND2 KCNJ3 KCNJ5 KCNJ6 KCNJ9 KCNN2 KCNQ4 KIF5A KIF5B KIF5C KLF16 KMO KRAS KYAT1 KYAT3 KYNU LILRB1 LMX1A LMX1B LRP6 LRRK2 MAP2K1 MAPK1 MAPK10 MAPK11 MAPK12 MAPK13 MAPK14 MAPK3 MAPK8 MAPK9 MIF NHERF1 NOS1 NPR1 NPY2R NR4A2 NRAS NSG1 NSG2 OGDH OGDHL OPRK1 OPRM1 OR10H1 OR10H2 OR10H3 OR10H4 OR10H5 OR10J5 OR11H4 OR11H7 OR5T2 OR5T3 OR6T1 OTX2 P2RX1 PALM PARK7 PCP4 PDE1B PHOX2A PHOX2B PINK1 PITX3 PLA2G4A PLA2G4B PLA2G4C PLA2G4D PLA2G4E PLA2G4F PLCB1 PLCB2 PLCB3 PLCB4 PNKD PNMT PPP1CA PPP1CB PPP1CC PPP1R1B PPP2CA PPP2CB PPP2R1A PPP2R1B PPP2R2A PPP2R2B PPP2R2C PPP2R2D PPP2R3A PPP2R3C PPP2R5A PPP2R5B PPP2R5C PPP2R5D PPP2R5E PPP3CA PPP3CB PPP3CC PRKACA PRKACB PRKACG PRKCA PRKCB PRKCG PRKN PRMT5 PTGS1 PTGS2 PTPN11 RAB3B RAC1 RAF1 RAPGEF3 RASD2 RGS8 RGS9 RNF180 RSPO2 RYK SCN1A SFRP1 SFRP2 SHH SIN3A SLC18A1 SLC18A2 SLC22A1 SLC22A2 SLC22A3 SLC6A2 SLC6A3 SLC6A4 SNCA SNCAIP SNCB SNCG SRD5A1 SYK TACR3 TAT TDO2 TGFB2 TH TIAM1 TOR1A TPH1 TPH2 TPO TRPC1 TYR TYRP1 VANGL2 VEGFA WNT1 WNT2 WNT3A WNT5A ZACN
